Paper: PMC11641594
Source: Rummagene, which extracts columns of genes from supplementary tables. Genes are given as human symbols even where the study used another organism, and not in the table's order.

Column: ijms-25-12513.nxml-Table_1-Gene_Name
Genes (54): ADAR, ADIPOQ, ALMS1, AMER2, APC2, APOA4, C5, CCDC188, CCNL2, CNN3, COBL, CTNNA2, DYRK1A, EFNB3, EGFR, EIF3CL, F11, F12, FOXO1, FUT2, GZMA, HEY2, HIF1A, IGSF9, ITIH2, ITIH4, KTN1, LGALS7, LRP5, MAD1L1, MEF2C, MRM3, MYL2, MYLK4, OPTN, PEAK1, PER2, POFUT3, PSMC2, RELA, RPS2, RYR1, RYR3, SERPINC1, SERPING1, SLAMF8, SLC39A6, SNX5, TAF1, TAF8, TF, TLE2, TLN1, TRIM29

Column: ijms-25-12513.nxml-Table_2-UniProt
Genes (9): ADIPOQ, ALMS1, F12, HEY2, ITIH4, POFUT3, RYR3, TF, TLE2
